Paper: PMC7815722
Source: Rummagene, which extracts columns of genes from supplementary tables. Genes are given as human symbols even where the study used another organism, and not in the table's order.

Column: 41598_2020_80647_MOESM2_ESM.xlsx-Supporting_Table_1-Unnamed_2
Caption: controls. One sample was withdrawn from each patient. 1789 proteins were identified (Supporting Table **S1**)  Supplementary Information 2
Genes (1572): A1BG, A2M, ABCC10, ABCF1, ABHD14B, ABI3BP, ABRACL, ACAA2, ACAT2, ACE, ACLY, ACO2, ACTA1, ACTB, ACTG1, ACTN1, ACTN2, ACTN4, ACTR2, ACTR3, ACYP2, ADA2, ADAM10, ADAM11, ADAM15, ADAM17, ADAM22, ADAM23, ADAM28, ADAMDEC1, ADAMTS1, ADAMTS2, ADAMTS4, ADAMTS8, ADCYAP1, ADD1, ADD2, ADD3, ADGRB3, ADGRL1, ADH5, ADIPOQ, ADSS2, AEBP1, AFM, AFP, AGA, AGRN, AGT, AHCY, AHI1, AHNAK, AHSG, AHSP, AIF1, AJAP1, AK1, AK2, AKAP12, AKR1A1, AKR1B1, ALAD, ALB, ALCAM, ALDH1A1, ALDH9A1, ALDOA, ALDOC, ALYREF, AMBP, AMPH, ANG, ANGPTL2, ANGPTL4, ANGPTL7, ANK1, ANK2, ANKRD2, ANP32A, ANPEP, ANXA1, ANXA3, ANXA4, ANXA5, ANXA6, AP2A2, AP2B1, APBB1IP, APCS, APEH, APEX1, API5, APLP1, APLP2, APOA1, APOA2, APOA4, APOB, APOBR, APOC1, APOC3, APOC4, APOD, APOE, APOF, APOH, APOL1, APOM, APP, APRT, AQP1, AQP4, ARG1, ARHGDIA, ARHGDIB, ARHGEF2, ARMH4, ARPC1B, ARPC2, ARPC3, ARPC5, ARRB1, ARSA, ART3, ASAH1, ASPH, ASTN1, ATOX1, ATP1B1, ATP5F1A, ATP5F1B, ATP5IF1, ATP6AP1, ATP6AP2, ATP6V1A, ATP6V1B2, ATP6V1E1, ATP6V1F, ATRN, AXL, AZGP1, AZU1, B2M, B3GALNT1, B3GAT3, B3GNT2, B3GNT7, B3GNT9, B4GALNT1, B4GALT1, B4GAT1, BAG3, BASP1, BCAN, BCHE, BDNF, BGN, BID, BIN1, BLMH, BLVRA, BLVRB, BMP1, BMP6, BPGM, BPIFA1, BPIFB1, BPIFB4, BPNT2, BSG, BTBD17, BTD, C11orf87, C16orf89, C1QA, C1QB, C1QBP, C1QC, C1QL1, C1QL3, C1QTNF4, C1QTNF5, C1R, C1RL, C1S, C1orf56, C2, C3, C3AR1, C4A, C4B, C4BPA, C4BPB, C5, C5orf15, C6, C6orf58, C7, C8A, C8B, C8G, C9, C9orf40, CA1, CA10, CA11, CA2, CA3, CA8, CACHD1, CACNA2D1, CACNA2D2, CACNA2D3, CADM1, CADM2, CADM3, CADM4, CALB1, CALB2, CALML5, CALR, CALY, CAMK2A, CAMK2B, CAMP, CAND1, CANT1, CANX, CAP1, CAPG, CAPN1, CAPNS1, CAPS, CAPZA1, CAPZA2, CAPZB, CARTPT, CASP14, CAST, CAT, CAVIN1, CBLN1, CBLN2, CBLN3, CBLN4, CBR1, CCAR1, CCDC27, CCDC80, CCDC92, CCER2, CCK, CCL14, CCL2, CCT6A, CCT7, CCT8, CD109, CD14, CD163, CD200, CD248, CD44, CD55, CD59, CD74, CD81, CD82, CD9, CD99, CD99L2, CDC37, CDC42, CDH1, CDH10, CDH11, CDH12, CDH13, CDH15, CDH18, CDH2, CDH20, CDH4, CDH5, CDH6, CDH7, CDH8, CDH9, CDHR1, CEL, CELSR2, CENPE, CEP290, CEP350, CETP, CFAP43, CFAP44, CFB, CFD, CFH, CFHR1, CFHR2, CFHR3, CFI, CFL1, CFL2, CGNL1, CGREF1, CHAD, CHGA, CHGB, CHI3L1, CHI3L2, CHIT1, CHL1, CHMP1A, CHRD, CHRDL1, CHST1, CHST10, CHST12, CHST15, CHST3, CIRBP, CKB, CKM, CLEC11A, CLEC3B, CLIC1, CLIC4, CLIC6, CLN5, CLSTN1, CLSTN2, CLSTN3, CLTC, CLU, CLUL1, CMPK1, CNDP1, CNDP2, CNN3, CNRIP1, CNTFR, CNTN1, CNTN2, CNTN3, CNTN4, CNTN5, CNTN6, CNTNAP2, CNTNAP4, CNTNAP5, CNTRL, COCH, COL11A1, COL11A2, COL12A1, COL15A1, COL18A1, COL1A1, COL1A2, COL2A1, COL3A1, COL4A1, COL4A2, COL5A1, COL5A2, COL5A3, COL6A1, COL6A2, COL6A3, COL9A3, COLEC12, COPS2, COPZ1, CORO1A, CORO1C, COTL1, CP, CPA4, CPB2, CPD, CPE, CPLANE1, CPN1, CPN2, CPPED1, CPQ, CPSF6, CPVL, CPXM1, CPXM2, CRB2, CREG1, CRELD1, CRHBP, CRISPLD1, CRK, CRKL, CRMP1, CRP, CRTAC1, CRYAB, CRYGD, CSF1, CSF1R, CSF2RA, CSMD2, CSPG4, CSPG5, CSRP1, CSRP3, CST3, CSTA, CSTB, CTBS, CTHRC1, CTSA, CTSB, CTSC, CTSD, CTSF, CTSG, CTSH, CTSL, CTSO, CTSS, CTSZ, CUTA, CX3CL1, CXADR, CXCL16, CYB5A, CYCS, CYP4V2, CYRIB, CYSTM1, DAG1, DBI, DBN1, DBNL, DCC, DCD, DCLK1, DCN, DCX, DDAH1, DDAH2, DDB1, DDI2, DDR1, DES, DHX9, DIPK1C, DIPK2B, DISP3, DKK3, DMBT1, DMD, DMTN, DNAJC3, DNASE2, DNPH1, DPP3, DPP6, DPP7, DPYSL2, DPYSL3, DRAXIN, DSC1, DSC2, DSG1, DSG2, DSP, ECM1, ECM2, ECRG4, EDF1, EEF1B2, EEF1G, EEF2, EFCAB14, EFCAB5, EFEMP1, EFEMP2, EFHD2, EFNA1, EFNA3, EFNB1, EFNB2, EFNB3, EIF4B, EIF5A, ELANE, ELN, EMILIN2, EML5, ENDOD1, ENO1, ENO2, ENO3, ENPP2, ENPP5, ENSA, EPB41, EPB41L3, EPB42, EPDR1, EPHA10, EPHA4, EPHA5, EPHA7, EPHB6, EPS15L1, ERAP1, ERH, ERP29, ESAM, ESD, EWSR1, EXT1, EXTL2, EXTL3, EZR, F10, F11, F12, F13A1, F13B, F2, F5, F9, FABP3, FABP5, FABP7, FAH, FAIM2, FAM171A1, FAM20B, FAM20C, FAM3C, FAT2, FAT3, FBLN1, FBLN2, FBLN5, FBLN7, FBN1, FBP1, FBXO2, FBXO7, FCGBP, FCGR3A, FCGR3B, FCN3, FDX1, FERMT3, FETUB, FGA, FGB, FGF19, FGFR1, FGFR2, FGG, FGL1, FH, FHL1, FIS1, FKBP1A, FLNA, FLNC, FMOD, FN1, FNDC1, FOLR1, FREM2, FRRS1L, FRZB, FSCN1, FSTL1, FSTL4, FSTL5, FTH1, FTL, FUCA1, FUCA2, G6PD, GAA, GALC, GALM, GALNS, GALNT1, GALNT10, GALNT13, GALNT15, GALNT16, GALNT17, GALNT18, GALNT2, GALNT5, GALNT6, GALNT7, GANAB, GAP43, GAPDH, GAS6, GASK1A, GASK1B, GBA1, GBE1, GC, GCA, GCLC, GCLM, GDA, GDF15, GDI1, GDI2, GFAP, GFRA2, GFUS, GGCT, GGH, GGT7, GLA, GLDN, GLG1, GLO1, GLOD4, GLRX, GLRX3, GLUL, GM2A, GMFB, GMPR, GNAS, GNPTG, GNS, GOLIM4, GOLM1, GOLM2, GOT1, GOT2, GP1BA, GP5, GPC1, GPC2, GPC4, GPC5, GPC6, GPI, GPLD1, GPM6A, GPNMB, GPR158, GPR37, GPR37L1, GPX1, GPX3, GRB2, GRIA4, GRP, GSN, GSR, GSS, GSTM1, GSTM2, GSTM3, GSTO1, GSTP1, GTF2IRD2, GUCY2C, GULP1, GXYLT1, H1-5, H3C15, H4C1, HABP2, HADHA, HAGH, HAPLN4, HBA1, HBB, HBD, HBG1, HBG2, HBQ1, HBZ, HCLS1, HDGF, HDGFL3, HDHD2, HEBP1, HEBP2, HEG1, HEPH, HEXA, HEXB, HINT1, HLA-A, HLA-B, HLA-C, HLA-DRB1, HMBS, HMCN1, HMGB1, HMGB2, HMGN1, HMGN2, HMOX1, HNRNPA2B1, HNRNPAB, HNRNPD, HNRNPK, HNRNPR, HNRNPU, HP, HPR, HPRT1, HPX, HRG, HS6ST1, HS6ST3, HSP90AA1, HSP90AB1, HSP90B1, HSPA13, HSPA4, HSPA5, HSPA8, HSPA9, HSPB1, HSPB6, HSPD1, HSPG2, HSPH1, HTRA1, HTRA2, HYAL1, HYOU1, ICAM1, ICAM2, ICAM5, ICOSLG, IDH1, IDH2, IDH3A, IDS, IFI30, IGF2, IGF2R, IGFALS, IGFBP2, IGFBP3, IGFBP4, IGFBP5, IGFBP6, IGFBP7, IGFBPL1, IGLL1, IGLON5, IGSF1, IGSF21, IGSF8, IL1RAP, IL1RN, IL6ST, ILF2, ILF3, IMPA1, IMPG2, INA, INAFM2, INHBA, IQGAP1, ISLR, ISLR2, ITGAM, ITGB2, ITIH1, ITIH2, ITIH3, ITIH4, ITIH5, ITM2B, ITPR1, JAM2, JPT1, JUP, KATNAL2, KCTD12, KHDRBS1, KHSRP, KIAA0319, KIAA0319L, KIAA1549L, KIAA1586, KLHL41, KLK11, KLK6, KLKB1, KNG1, KNL1, KPNA4, L1CAM, LACRT, LAIR1, LAMA2, LAMA4, LAMB1, LAMB2, LAMC1, LAMP1, LAMP2, LAP3, LASP1, LBP, LCAT, LCN1, LCN2, LCP1, LDB3, LDHA, LDHB, LDLR, LEP, LFNG, LGALS1, LGALS3, LGALS3BP, LGI3, LGMN, LHPP, LILRB4, LINGO1, LMAN1, LMAN2, LMNA, LMNB1, LMNB2, LOC102724971, LOX, LPL, LRG1, LRP1, LRP11, LRP1B, LRP8, LRRC4B, LRRN1, LRRTM2, LRTM2, LSAMP, LSM8, LSP1, LSR, LTA4H, LTBP1, LTBP2, LTBP4, LTF, LUM, LXN, LY6H, LYNX1, LYVE1, LYZ, LZIC, MACF1, MACROH2A1, MACROH2A2, MAG, MAN1A1, MAN1C1, MAN2A1, MAN2A2, MAN2B1, MAN2B2, MANBA, MANEAL, MANSC1, MAP1A, MAP1B, MAP1LC3A, MAP2, MAP3K4, MAP4, MAPRE1, MAPT, MARCKS, MARCKSL1, MASP1, MAT2A, MATN2, MB, MBL2, MBP, MCAM, MCFD2, MCOLN1, MDGA1, MDGA2, MDH1, MDH2, ME1, ME2, MEGF8, MELTF, MEPE, MERTK, MET, METRN, METRNL, MFAP4, MFGE8, MGAT1, MGAT5, MGP, MIF, MINPP1, MLEC, MMP17, MMP2, MMP7, MMP8, MMP9, MMRN1, MMRN2, MNDA, MOG, MPO, MPRIP, MRC1, MRC2, MSLN, MSMP, MSN, MST1, MSTN, MT3, MTAP, MTPN, MUC5AC, MXRA7, MYBPC1, MYDGF, MYH1, MYH10, MYH11, MYH14, MYH2, MYH9, MYL1, MYL10, MYL11, MYL3, MYL6, MYO10, MYOZ1, NAGA, NAGK, NAGLU, NAMPT, NAPRT, NAXE, NBPF3, NCAM1, NCAM2, NCAN, NCOA4, NCR3LG1, NDRG1, NDRG2, NEB, NECTIN1, NECTIN3, NEDD8, NEFH, NEFL, NEFM, NEGR1, NELL1, NELL2, NENF, NEO1, NEU1, NFASC, NHERF1, NICOL1, NID1, NID2, NLGN1, NLGN2, NMB, NOL10, NOTCH3, NPC2, NPDC1, NPEPPS, NPM1, NPPC, NPTX1, NPTX2, NPTXR, NPY, NRCAM, NRGN, NRN1, NRP1, NRP2, NRXN1, NRXN2, NRXN3, NSFL1C, NT5C, NTM, NTNG1, NTRK2, NTRK3, NTS, NUCB1, NUCKS1, NUCLEOLIN, NUDT5, NUMA1, NUTF2, NXPH1, NXPH3, NXPH4, OAF, OGN, OLFM1, OLFM2, OLFM4, OLFML2B, OLFML3, OMD, OMG, OPCML, ORM1, ORM2, OSCAR, OSTF1, OTUB1, OTX2, OXSR1, P4HB, PACSIN1, PADI2, PAFAH1B3, PALM, PAM, PAPLN, PAPPA2, PARK7, PBXIP1, PCBD1, PCDH1, PCDH10, PCDH12, PCDH17, PCDH18, PCDH7, PCDH8, PCDH9, PCDHAC2, PCDHGC3, PCDHGC5, PCMT1, PCOLCE, PCP4, PCSK1, PCSK1N, PCSK2, PCSK9, PDAP1, PDCD6, PDCD6IP, PDGFA, PDGFB, PDGFD, PDGFRB, PDIA3, PDIA4, PDIA6, PDLIM3, PDLIM5, PDXK, PDXP, PDYN, PEA15, PEBP1, PEBP4, PELI1, PENK, PEPD, PFN1, PGAM1, PGAM2, PGD, PGK1, PGLS, PGLYRP2, PGM1, PGM2, PHTF1, PI16, PIGR, PIK3IP1, PIP, PITHD1, PITPNA, PITPNB, PKLR, PKM, PLA2G15, PLA2G7, PLBD2, PLCB1, PLCG2, PLCH1, PLD3, PLD4, PLEC, PLEK, PLEKHO2, PLG, PLIN3, PLOD1, PLOD3, PLTP, PLXDC1, PLXDC2, PLXNA1, PLXNA3, PLXNA4, PLXNB1, PLXNB2, PMEL, PMFBP1, PNOC, PNP, PODXL2, POFUT4, POLR2A, POMGNT1, PON1, POSTN, PPA1, PPBP, PPFIA2, PPIA, PPIB, PPIC, PPM1F, PPP1R14B, PPP1R1B, PPP1R7, PPP3CC, PPT1, PRAP1, PRB3, PRB4, PRCP, PRDX1, PRDX2, PRDX3, PRDX5, PRDX6, PRELP, PRG4, PRH1, PRKAR2A, PRKCQ, PRKCSH, PRL, PRNP, PROC, PROCR, PROS1, PRRT2, PRRT3, PRTN3, PSAP, PSAT1, PSIP1, PSMA1, PSMA2, PSMA3, PSMA4, PSMA5, PSMA6, PSMA7, PSMB1, PSMB2, PSMB3, PSMB4, PSMB5, PSMB6, PSMB7, PSMD13, PSMD2, PSMD5, PSMD9, PSME1, PSME2, PSMF1, PTBP1, PTGDS, PTK7, PTMA, PTMS, PTN, PTPA, PTPN6, PTPRD, PTPRF, PTPRG, PTPRJ, PTPRK, PTPRN, PTPRN2, PTPRR, PTPRS, PTPRZ1, PTX3, PUDP, PURA, PVALB, PVR, PXDN, PYCARD, PYGB, PYGL, PYGM, PZP, QDPR, QPCT, QSOX1, QSOX2, RAD23A, RAD23B, RAN, RARRES2, RBBP7, RBM8A, RBMX, RBP3, RBP4, RDX, RECQL, RELN, REXO2, RGMA, RGMB, RHOA, RIDA, RMDN3, RNASE1, RNASE2, RNASE4, RNASE6, RNASET2, RNF123, RNH1, RNPEP, ROBO1, ROBO2, ROBO4, ROCK2, RPGRIP1, RPIA, RPL10A, RPLP2, RPS28, RSU1, RTBDN, RTN1, RTN4R, RTN4RL1, RTN4RL2, RUFY3, S100A1, S100A11, S100A12, S100A13, S100A16, S100A4, S100A6, S100A8, S100A9, S100B, S100P, SAA1, SAA2, SAP25, SBSN, SCG2, SCG3, SCG5, SCGB1D1, SCGB2A1, SCIN, SCN3B, SCRG1, SCRN1, SCUBE1, SDCBP, SDF4, SECTM1, SELENBP1, SELENOM, SELENOP, SELL, SEMA3A, SEMA3E, SEMA3F, SEMA3G, SEMA4B, SEMA4C, SEMA4D, SEMA6A, SEMA6D, SEMA7A, SEPTIN11, SEPTIN7, SERPINA1, SERPINA10, SERPINA3, SERPINA4, SERPINA5, SERPINA6, SERPINA7, SERPINB1, SERPINB6, SERPINC1, SERPIND1, SERPINE1, SERPINE2, SERPINF1, SERPINF2, SERPING1, SERPINH1, SERPINI1, SEZ6, SEZ6L, SEZ6L2, SF3A1, SFPQ, SFRP1, SFRP4, SGCE, SGSH, SH3BGR, SH3BGRL, SH3BGRL3, SH3D19, SHBG, SHISA6, SHISA7, SIAE, SIL1, SKP1, SLC25A24, SLC2A1, SLC38A10, SLC39A10, SLC39A12, SLC3A2, SLC4A1, SLC5A5, SLC8A1, SLC8A2, SLITRK1, SLITRK4, SLITRK5, SMARCD3, SMOC1, SMPDL3A, SMPDL3B, SMPX, SNAP91, SNCA, SNCB, SNCG, SNED1, SNRPD1, SNX2, SOD1, SOD2, SOD3, SORCS1, SORCS3, SORL1, SORT1, SPARC, SPARCL1, SPESP1, SPG11, SPINT2, SPOCK1, SPOCK2, SPOCK3, SPON1, SPP1, SPRING1, SPRN, SPTA1, SPTAN1, SPTB, SPTBN1, SPTBN4, SRI, SRSF1, SST, ST6GAL2, ST6GALNAC1, ST8SIA2, ST8SIA3, STAB1, STAM, STIP1, STMN1, STMN2, STOM, STX12, STX1A, STX1B, STX7, SULF1, SULF2, SUSD5, SYN1, SYNCRIP, SYNE1, TAC1, TAGLN, TAGLN2, TALDO1, TBCA, TCHH, TCN1, TCN2, TCP1, TF, TFEB, TFRC, TGFB2, TGFBI, TGFBR3, TGM3, TGOLN2, THBS2, THBS4, THY1, TIMP1, TIMP2, TKT, TLN1, TMEM132A, TMEM132B, TMEM132C, TMEM132D, TMEM59L, TMOD1, TMOD2, TMPO, TMSB4X, TNC, TNFRSF21, TNFSF13B, TNNC1, TNNC2, TNNI1, TNNT1, TNR, TNXB, TOPAZ1, TPD52L2, TPI1, TPM1, TPM3, TPM4, TPP1, TPP2, TPPP, TPPP3, TPT1, TREM2, TRH, TRIM33, TRPM3, TSNAX, TSPAN14, TTN, TTR, TWF2, TWSG1, TXN, TXNDC17, TXNDC5, TXNRD1, TYMP, TYRO3, U2AF2, UBA1, UBE2K, UBE2L3, UBE2N, UBE2V2, UBR1, UCHL1, UCHL3, UFM1, UGP2, ULBP2, UNC5B, UNC5C, UNC5D, UROD, USP13, USP14, USP15, USP40, USP5, VAMP2, VASN, VASP, VAT1, VAT1L, VCAM1, VCAN, VCL, VCP, VCPIP1, VGF, VIM, VMO1, VNN1, VSIG4, VSNL1, VSTM2A, VSTM2B, VTN, VWA1, VWF, WARS1, WBP2, WDR1, WDR87, WFIKKN2, WIF1, WLS, XRCC5, XRCC6, XXYLT1, XYLT1, YBX1, YWHAB, YWHAE, YWHAG, YWHAH, YWHAQ, YWHAZ, ZBED4, ZG16B, ZNF207, ZNF235, ZP2, ZSCAN16, ZYX

Column: 41598_2020_80647_MOESM2_ESM.xlsx-Supporting_Table_2-Unnamed_2
Caption: controls. One sample was withdrawn from each patient. 1789 proteins were identified (Supporting Table **S1**)  Supplementary Information 2
Genes (668): A1BG, A2M, ACTA1, ACTG1, ACTN1, ACTR3, ADA2, ADAM22, ADAMDEC1, ADAMTS4, ADGRB2, ADGRL1, AEBP1, AFM, AGRN, AGT, AHI1, AHSG, AK1, AKR1A1, ALCAM, ALDOA, ALDOC, AMBP, AP2B1, APCS, APLP1, APLP2, APOA1, APOA2, APOA4, APOB, APOC1, APOC2, APOC3, APOD, APOE, APOH, APOL1, APOM, APP, ARHGDIB, ARMH4, ATP6AP1, ATP6AP2, ATRN, AXL, AZGP1, B2M, B3GNT2, B3GNT7, B3GNT9, B4GALT1, B4GAT1, BASP1, BCAN, BCHE, BDNF, BID, BLVRB, BPNT2, BTD, C11orf87, C16orf89, C1QA, C1QB, C1QC, C1QTNF3, C1QTNF5, C1R, C1RL, C1S, C1orf56, C2, C3, C4A, C4B, C4BPA, C5, C6, C7, C8A, C8B, C8G, C9, CA1, CA11, CA2, CACNA2D1, CADM1, CADM3, CADM4, CALB1, CALM2, CALML5, CALR, CALY, CAMK2A, CANT1, CAP1, CAPG, CASP14, CAT, CCK, CCL14, CD109, CD14, CD163, CD44, CD59, CD99, CD99L2, CDH11, CDH13, CDH18, CDH2, CDH4, CDH6, CDH8, CEL, CELSR2, CFB, CFD, CFH, CFHR1, CFI, CFL1, CGREF1, CHGA, CHGB, CHI3L1, CHI3L2, CHIT1, CHL1, CHRDL1, CKB, CLEC3B, CLIC1, CLN5, CLSTN1, CLSTN2, CLSTN3, CLU, CNDP1, CNTFR, CNTN1, CNTN2, CNTN4, CNTNAP2, COL11A1, COL18A1, COL1A1, COL1A2, COL3A1, COL5A1, COL6A1, COL6A2, COL6A3, COLEC12, COTL1, CP, CPB2, CPE, CPN1, CPQ, CPVL, CRISPLD1, CRP, CRTAC1, CSF1, CSF1R, CSPG5, CST3, CSTB, CTBS, CTHRC1, CTSB, CTSC, CTSD, CTSF, CTSH, CTSL, CTSZ, CUTA, CXADR, CXCL16, DAG1, DBI, DCC, DCD, DCN, DDAH1, DIPK1C, DIPK2B, DKK3, DMD, DPP7, DPYSL2, DSC2, DSG2, DSP, ECM1, ECM2, EEF1A1, EEF2, EFCAB14, EFCAB5, EFEMP1, EFEMP2, EFNA1, EFNB2, EML5, ENDOD1, ENO1, ENO2, ENPP2, EPHA4, ESAM, EXTL2, EZR, F10, F12, F13A1, F13B, F2, F5, F9, FABP5, FAIM2, FAM3C, FBLN1, FBLN5, FCGBP, FCGR2A, FCGR3A, FETUB, FGA, FGB, FGFR1, FGFR2, FGG, FKBP1A, FN1, FSCN1, FSTL1, FSTL4, FTH1, FTL, FUCA1, GAA, GALNT10, GALNT2, GALNT7, GAP43, GAPDH, GAS6, GASK1B, GC, GDA, GDI1, GDI2, GFAP, GGCT, GGH, GM2A, GMFB, GMPR, GNPTG, GOLIM4, GOLM1, GOT1, GPC1, GPI, GPNMB, GPR37, GPR37L1, GPX3, GSN, GSR, GSTO1, GSTP1, GTF2IRD2, GUCY2C, GULP1, H2BC15, H3-3B, H4C1, HABP2, HBA1, HBB, HBD, HBG2, HEG1, HEPH, HEXA, HEXB, HLA-A, HLA-C, HP, HPR, HPRT1, HPX, HRG, HS6ST3, HSP90AA1, HSP90AB1, HSP90B1, HSPA1B, HSPA5, HSPA6, HSPA8, HSPG2, HTRA1, HYOU1, ICAM2, ICAM5, ICOSLG, IDH1, IDS, IGF1, IGFALS, IGFBP2, IGFBP3, IGFBP4, IGFBP5, IGFBP6, IGFBP7, IGFBPL1, IGLL5, IGSF21, IGSF8, IL6ST, ISLR, ISLR2, ITIH1, ITIH2, ITIH3, ITIH4, ITIH5, ITM2B, JCHAIN, KCTD12, KIAA1549L, KIAA1586, KLK6, KLKB1, KNG1, L1CAM, LAMA2, LAMB1, LAMP2, LBP, LCAT, LCP1, LDHA, LDHB, LGALS1, LGALS3BP, LGMN, LINGO1, LMAN2, LOC102723407, LRG1, LRP1, LRRC4B, LSAMP, LTBP2, LTF, LUM, LY6H, LYNX1, LYVE1, LYZ, MACF1, MAG, MAN1A1, MAN1C1, MAN2A1, MAN2A2, MANBA, MANSC1, MAPT, MARCKS, MARCKSL1, MASP1, MCAM, MCFD2, MDH1, MEGF8, MFAP4, MGAT1, MIF, MINPP1, MMP17, MMP2, MMP3, MMRN2, MPO, MSLN, MSN, MST1, MYDGF, MYH11, MYH9, MYO10, NAGLU, NAXE, NCAM1, NCAM2, NCAN, NEB, NECTIN1, NEFL, NEGR1, NELL2, NEO1, NFASC, NID1, NID2, NLGN1, NPC2, NPDC1, NPPC, NPTX1, NPTX2, NPTXR, NPY, NRCAM, NRP1, NRP2, NRXN1, NRXN2, NRXN3, NTM, NTNG1, NUCB1, NUCB2, NUTF2, NXPH1, OAF, OGN, OLFM1, OLFML3, OMD, OMG, OPCML, ORM1, ORM2, OSCAR, P4HB, PAM, PAPLN, PARK7, PCDH1, PCDH7, PCDH9, PCDHAC2, PCDHGC3, PCDHGC5, PCMT1, PCOLCE, PCSK1N, PDGFA, PDGFB, PDIA3, PDYN, PEBP1, PEBP4, PELI1, PENK, PEPD, PFN1, PGAM1, PGD, PGK1, PGLYRP2, PI16, PIK3IP1, PITHD1, PKM, PLCG2, PLD3, PLG, PLOD1, PLTP, PLXDC1, PLXDC2, PLXNB2, PODXL2, POMGNT1, PON1, POSTN, PPFIA2, PPIA, PPIB, PPIC, PPT1, PRAP1, PRCP, PRDX1, PRDX2, PRDX6, PRKCSH, PRNP, PROC, PROCR, PROS1, PRRT3, PSAP, PTGDS, PTN, PTPRD, PTPRF, PTPRG, PTPRJ, PTPRN, PTPRN2, PTPRR, PTPRS, PTPRZ1, PXDN, QPCT, QSOX1, RARRES2, RBP4, RELN, RGMA, RGMB, RNASE1, RNASE2, RNASE4, RNASE6, RNASET2, ROBO1, RTBDN, RTN4R, RTN4RL2, RUFY3, S100A11, S100A6, S100A7, S100A8, S100A9, S100B, SAA1, SAA2-SAA4, SCG2, SCG3, SCG5, SCRG1, SDCBP, SDF4, SELENBP1, SELENOP, SELL, SEMA4B, SEMA6D, SEMA7A, SERPINA1, SERPINA10, SERPINA3, SERPINA4, SERPINA5, SERPINA6, SERPINA7, SERPINB1, SERPINB6, SERPINC1, SERPIND1, SERPINE2, SERPINF1, SERPINF2, SERPING1, SERPINI1, SEZ6, SEZ6L, SEZ6L2, SGCE, SH3BGRL, SH3BGRL3, SH3D19, SHBG, SHISA7, SIAE, SIRPA, SKP1, SLC39A10, SLC39A12, SLC4A1, SLITRK1, SLITRK4, SMOC1, SOD1, SOD2, SOD3, SORCS3, SPARC, SPARCL1, SPG11, SPOCK1, SPON1, SPP1, SPTA1, SPTBN4, SST, ST6GAL2, STAB1, STMN1, STX12, SUSD5, TAF15, TAGLN, TAGLN2, TALDO1, TCN1, TCN2, TF, TGFBI, TGFBR3, TGOLN2, THBS2, THBS4, THY1, TIMP1, TIMP2, TKT, TMEM132A, TMEM132C, TMEM132D, TMSB4X, TNC, TNFRSF21, TNR, TNXB, TPI1, TPM3, TPP1, TPP2, TREM2, TRIM33, TTR, TUBA1C, TUBB, TXN, TYRO3, UBC, UBE2V2, UCHL3, USP40, VASN, VCAM1, VCAN, VCL, VGF, VIM, VSIG4, VSTM2A, VSTM2B, VTN, WBP2, WDR87, WFIKKN2, XXYLT1, YWHAB, YWHAE, YWHAG, YWHAZ, ZSCAN16

Column: 41598_2020_80647_MOESM2_ESM.xlsx-Supporting_Table_3-Unnamed_2
Caption: controls. One sample was withdrawn from each patient. 1789 proteins were identified (Supporting Table **S1**)  Supplementary Information 2
Genes (99): ADAM22, ADAMTS4, ADGRB2, AEBP1, AFM, ALDOC, APLP1, C1QTNF5, CALB1, CALM2, CD109, CDH11, CDH6, CKB, CNTNAP2, COL6A2, COLEC12, CRP, CSPG5, CTSZ, DDAH1, DPP7, DPYSL2, DSP, EFCAB5, EFEMP2, EFNB2, EML5, ENO1, ENO2, FBLN5, FCGR3A, FKBP1A, FTH1, GALNT2, GDI1, GFAP, GGH, GMPR, GNPTG, GPI, GUCY2C, H2BC15, H3-3B, H4C1, HEXA, HEXB, HSP90AA1, IGSF21, L1CAM, LDHA, LOC102723407, MACF1, MARCKS, MASP1, MFAP4, MIF, MYH9, NEB, NEFL, NRXN1, NRXN3, PARK7, PCDHGC5, PDGFB, PDYN, PELI1, PGAM1, PLXNB2, POMGNT1, PRDX1, PTPRF, QPCT, RARRES2, ROBO1, S100B, SAA1, SCRG1, SDCBP, SEZ6L2, SHBG, SIAE, SPTBN4, ST6GAL2, TAF15, TCN2, THY1, TKT, TMSB4X, TNXB, TPI1, TRIM33, TUBB, VCAM1, WDR87, YWHAB, YWHAE, YWHAG, YWHAZ
